Paper: PMC12317575
Gene lists read by software from the paper's tables and supplementary files (Rummagene). Names were converted to human gene symbols, whatever the organism studied; row order is not kept.

Column: 13046_2025_3481_MOESM9_ESM.docx-1-Protein_Identifier
Genes (10): CD24 CD44 CHGA CXCR4 GATA3 NCAM1 PRPH S100B SOX10 VIM
